Source: Rummagene, which extracts columns of genes from supplementary tables. Genes are given as human symbols even where the study used another organism, and not in the table's order.

Genes (5): RAC1, ELAVL1, MRPL33, GAPDH, RBX1
Column: 41598_2025_Article_86951.nxml-Table_1-Gene

Genes (27): ABAT, CCR2, B3GAT1, GIPR, CD22, ACP5, ASGR2, CD70, ACAP1, CBX6, ADAM28, CREB5, ACTN4, AICDA, IL17A, AKT3, ADAMTS3, ACADM, ABCD1, ABHD3, ATM, CYP27A1, CCL3L1, AIF1, AIM2, BTN2A2, ASB2
Column: 41598_2025_86951_MOESM3_ESM.xlsx-Sheet1-ADRM1

Genes (26): ADAM12, C1QC, AHNAK, IL17RA, SMCO4, CDK5R1, AQP9, DDX55, CDA, CD180, BIRC3, AXL, CCNA2, TBX21, CD72, APOL3, CYBB, AHCYL1, CD101, CASP3, CCL1, DAB2, CD14, CFP, CPA3, CSRP2
Column: 41598_2025_86951_MOESM3_ESM.xlsx-Sheet1-AHSA1

Genes (26): DDX17, CCL14, ADAM8, CAPG, CASQ1, BTN3A2, ALDH1A2, IRAG2, NIBAN3, CLEC5A, ADCY9, CD2, BRIP1, CD109, PDCD1, DYRK2, C2CD4A, ARHGAP10, CDKN3, CMA1, C5orf15, ASGR1, CD79B, CHST15, DAPK1, BST2
Column: 41598_2025_86951_MOESM3_ESM.xlsx-Sheet1-C1GALT1C1

Genes (27): CDHR1, ATP10D, FCRL1, C2CD4B, CD300E, CD86, BCL6, DLC1, FOSB, BLK, CNPY3, AQP3, CCL20, HIGD1A, C1orf54, CCL3L3, CDH2, F13A1, FOXP3, CCL23, CD1D, CLCN5, CTSG, S100A12, AHCYL2, RPL37A, ALDH3A2
Column: 41598_2025_86951_MOESM3_ESM.xlsx-Sheet1-CCT6B

Genes (27): DCAF12, C3AR1, PGGHG, CD200, FCRL3, ARHGAP15, CNPY4, CD207, CCL26, IDH3A, ENPP1, CCL4, CA2, ALCAM, ITGA4, CXCR4, NOTCH3, FCER1G, UPK3A, DNAJC12, CD19, CARD8, RRP12, APOBEC3A, DARS1, ALDH9A1, CRTAM
Column: 41598_2025_86951_MOESM3_ESM.xlsx-Sheet1-CD37

Genes (27): CASP5, B3GALNT1, ALOX15, CD83, MS4A1, L1CAM, CCL18, CPM, AKR7A3, BMI1, CCL5, CD300LB, CSF2RA, ACTG1, CREB1, DRC2, IL3RA, FCRL5, DYNLL1, FCGR2A, GPR183, CCR5, DUSP6, DOCK9, FCGR3B, CD302, FCER1A
Column: 41598_2025_86951_MOESM3_ESM.xlsx-Sheet1-CD3D

Genes (27): TNFRSF17, FCGR2B, GPR137B, CEACAM3, CRTC2, CCNB1, CD160, NR4A3, BZW2, MAGED1, CD84, AMT, CNR1, MMP25, ATP5F1B, CD209, GPRC5C, ANXA5, FGF7, CTSZ, FCRLA, BBS12, FCRL4, FCN1, GNAI1, EXOSC9, LIPA
Column: 41598_2025_86951_MOESM3_ESM.xlsx-Sheet1-CD3E

Genes (25): ST3GAL6, EZH2, CXCL1, CD63, CRTC3, BST1, ATP6V1B2, CCR7, NUCB2, CNR2, LRP1, MYC, IL17C, FTL, HDAC9, CD55, CD33, LAMP3, FGF2, ARL1, ATP5MG, FCGR3A, GRIN1, FKBP4, HAL
Column: 41598_2025_86951_MOESM3_ESM.xlsx-Sheet1-CD3G

Genes (27): GDE1, FERMT3, GNG7, ATP6V1A, HSPA6, CFLAR, OFD1, RUNX2, HDGFL2, DUSP2, ATIC, IL17F, CFL1, DEPDC5, CD36, LRRC42, CD151, HLA-DQA1, GLUD1, COL4A1, EIF1, HLA-E, CYTH1, CSF2, NRP2, INKA2, GPR18
Column: 41598_2025_86951_MOESM3_ESM.xlsx-Sheet1-CD69

Genes (27): CD47, IL17RC, ESCO2, OSBPL1A, PDE6C, EIF4A1, PORCN, ITGA9, CYLD, MARCO, OGT, GPSM3, KLRC1, MICAL3, CDK5, IL34, BCL2L1, GM2A, DAXX, CEBPA, SORL1, FFAR2, ATP5F1A, CMKLR1, DAZAP2, HVCN1, KRT86
Column: 41598_2025_86951_MOESM3_ESM.xlsx-Sheet1-CD8A

Genes (27): PSMC4, IL10RB, RNASE3, IL18BP, CAPZA1, DAPP1, NCOA4, PKD2L2, CD48, MLST8, IL17RE, MAK, RUBCN, SOX5, ELMO2, SPIB, MMP12, PDIA4, FUT4, PDE4B, DGKH, FPR1, ETS1, GUSB, C1QB, CTBS, ADA2
Column: 41598_2025_86951_MOESM3_ESM.xlsx-Sheet1-CETN3

Genes (26): FYN, S100A4, IL1RN, PHLDA1, EXO1, NCF1, GPR65, LILRA5, CXCR1, SERTAD2, KLRF1, MNDA, CLEC10A, FCRL6, UPP1, IL23A, CD52, STAT5A, HLA-DOB, NEFL, DLL4, ICAM2, FPR2, SNURF, IL4R, ELMOD3
Column: 41598_2025_86951_MOESM3_ESM.xlsx-Sheet1-CSE1L

Genes (25): DPYD, PLA2G4A, IL32, FLT3LG, STEAP4, ENTPD5, FRAT2, MRC1, PDGFRL, ILDR1, IL21R, HIVEP2, SPCS3, EXOC6, SIRPA, RDX, IL5RA, CLEC4A, LGALS1, ITGAL, CD53, NOL11, SIGLEC8, STAT5B, GLIPR1
Column: 41598_2025_86951_MOESM3_ESM.xlsx-Sheet1-GEMIN6

Genes (27): GSS, GZMM, CSF1R, LAMP2, IARS1, LONRF3, TMED2, MGAM, P2RY10, GPR27, RRAGD, PNOC, KIR2DS1, RAB27B, MS4A6A, TLR9, MAPK7, ERBB3, CCNA1, P2RY14, PTGS1, MARCKSL1, SLC6A4, CD59, NTRK1, ITGAM, METTL21A
Column: 41598_2025_86951_MOESM3_ESM.xlsx-Sheet1-GNLY

Genes (26): SH2D6, RBMS3, TOGARAM2, FCRL2, KLHL7, LILRB5, PTGS2, KIR2DS2, BTNL8, HAPLN3, DACH1, MBP, RARA, CEACAM8, TACSTD2, IFITM2, SP100, REPS1, CD6, PARVG, ENG, CTSS, F11R, C5AR2, ITK, PELO
Column: 41598_2025_86951_MOESM3_ESM.xlsx-Sheet1-GPT2

Genes (25): FCAR, KLRG1, CLIC2, TXNIP, BACH2, HLA-DMB, CXCR2, SYNM, RNASE2, PLEK, PSAP, ITGB1, MMP15, CD68, DAPK2, EGR3, NOS2, RNF125, KIF11, TNIP2, RNF128, KRT80, KIR2DS5, SCG2, INPP5F
Column: 41598_2025_86951_MOESM3_ESM.xlsx-Sheet1-GZMA

Genes (25): STAP1, COX7A2L, PTGER2, LAMC1, SRA1, HLA-DPA1, CD7, CAVIN2, ABCA1, HSPA4, TMPRSS3, IGF1, MS4A2, PRSS23, TNFRSF10C, ADGRE3, RAB38, KNTC1, CYRIA, DPP4, CR2, SIGLEC1, PILRA, ITGB2, PNPLA6
Column: 41598_2025_86951_MOESM3_ESM.xlsx-Sheet1-GZMH

Genes (22): BASP1, KLF5, TNFRSF11A, TAGAP, LCORL, TNFRSF6B, ABCB1, FASLG, SIGLEC14, TMBIM6, CREB3L4, PTGES2, HLA-DPB1, PLAU, HSPB6, ITGA2B, GATA3, CD96, NUF2, PTGIR, TCL1A, LRRC32
Column: 41598_2025_86951_MOESM3_ESM.xlsx-Sheet1-GZMK

Genes (22): AKNA, IFI16, ST8SIA4, IGSF6, LSP1, ADAMTS12, SIGLEC6, GABARAP, TREM1, CSF3R, PQBP1, S100A8, TOX4, ZCCHC2, MC5R, PRC1, CSF1, CFHR3, ISM2, BIRC5, FCGR1A, LMNB1
Column: 41598_2025_86951_MOESM3_ESM.xlsx-Sheet1-IL2RB

Genes (20): CDC25C, MICA, SLC18A2, TAL1, STAB1, PSAT1, TREML1, TEX264, ARHGAP25, GPX1, NDUFB9, ITIH2, S100A9, CHRM3, CSNK2A2, HK3, LIME1, UBA52, ANK1, FN1
Column: 41598_2025_86951_MOESM3_ESM.xlsx-Sheet1-LCK

Genes (19): ULBP1, CSTA, LTK, ANKRD22, KRT23, TFEC, AMPD2, FSTL1, NCAM1, MPL, CCL21, VNN1, CDC7, PKM, CLEC7A, RGS1, RHOA, KDM4C, IKZF1
Column: 41598_2025_86951_MOESM3_ESM.xlsx-Sheet1-MPZL1

Genes (17): B3GALT2, TIPIN, CENPF, RTKN2, FUCA1, COL23A1, SFXN3, CD27, PROK2, NFKBIA, FES, CLTB, CSTB, SLC25A37, NCR2, KIR2DS4, FABP1
Column: 41598_2025_86951_MOESM3_ESM.xlsx-Sheet1-NKG7

Genes (17): FABP5, CTPS1, NPL, NRP1, CXCR6, SIRPG, KIRREL3, CAMTA1, TPK1, TNFSF14, RALB, CD38, C1orf162, GBP3, SAMSN1, COL4A4, SETD7
Column: 41598_2025_86951_MOESM3_ESM.xlsx-Sheet1-PIK3IP1

Genes (16): RETNLB, CCR9, GLS2, DHFR, COL5A3, FADD, SMAD4, FZD2, SDCBP, UQCRB, TREML4, CLEC17A, SIK1, PDCD1LG2, CTSD, SELL
Column: 41598_2025_86951_MOESM3_ESM.xlsx-Sheet1-PTRH2

Genes (16): FST, CLEC9A, MFAP3L, CD40, RNF141, TRAT1, USP9Y, GRB2, NFATC2IP, TRIB2, EVI5, DAB1, GASK1B, PDCD6, VNN2, STX4
Column: 41598_2025_86951_MOESM3_ESM.xlsx-Sheet1-TIMM13

Genes (13): SEC14L1, DLEU7, TRADD, MICB, XPO6, LST1, GSTA4, WIPF1, PRDX1, GATA2, MINPP1, PTGDR2, HNMT
Column: 41598_2025_86951_MOESM3_ESM.xlsx-Sheet1-ZAP70

Genes (13): VIM, IFT80, SLC15A3, CLEC4C, DOC2B, MSRB1, ZCRB1, BCL2, GMPR, HELLS, RPS24, KIR2DL1, RAE1
Column: 41598_2025_86951_MOESM3_ESM.xlsx-Sheet1-Unnamed_28

Genes (11): EMP3, EMP1, CDC5L, RPS7, IL26, TNFAIP2, CD4, HDC, XRCC6, KIR2DL3, RAET1E
Column: 41598_2025_86951_MOESM3_ESM.xlsx-Sheet1-Unnamed_29

Genes (10): RPS9, NME8, FGF18, LAIR2, SIGLEC7, UBD, CD300LF, KIR3DL1, F12, HEY1
Column: 41598_2025_86951_MOESM3_ESM.xlsx-Sheet1-Unnamed_30

Genes (9): ACTR3, SIGLEC9, ABTB1, FUT5, DBNL, HOXA1, FRMD4A, FURIN, KIR3DL2
Column: 41598_2025_86951_MOESM3_ESM.xlsx-Sheet1-Unnamed_31

Genes (9): CCL13, KLHL21, CRYBB1, HS2ST1, FZR1, RAB1A, NCR1, GAB3, TYRO3
Column: 41598_2025_86951_MOESM3_ESM.xlsx-Sheet1-Unnamed_32

Genes (7): GATM, CHST12, FOSL1, PHRF1, HS3ST1, HRH1, SLA
Column: 41598_2025_86951_MOESM3_ESM.xlsx-Sheet1-Unnamed_33

Genes (7): HLA-DQA2, CLIC3, WNT5B, IGFBP5, BCL11B, TSLP, GFPT2
Column: 41598_2025_86951_MOESM3_ESM.xlsx-Sheet1-Unnamed_34

Genes (6): KANK2, SLC7A7, SIGLEC5, GPR25, IVNS1ABP, CDH3
Column: 41598_2025_86951_MOESM3_ESM.xlsx-Sheet1-Unnamed_35

Genes (6): MYL6B, SLAMF9, SPP1, GREM2, LDB3, KIR2DL2
Column: 41598_2025_86951_MOESM3_ESM.xlsx-Sheet1-Unnamed_36

Paper: PMC11761407
